Source: Rummagene, which extracts columns of genes from supplementary tables. Genes are given as human symbols even where the study used another organism, and not in the table's order.

Genes (961): A4GALT ABCA3 ABCB4 ABCB9 ABCC11 ABCC12 ABCG4 ABHD1 ABHD14A ABHD14B ABHD15 ACACB ACAP1 ACAP3 ACBD7 ACOT1 ACOT4 ACOX2 ACSF2 ACSS1 ACTG2 ACTL8 ADAM11 ADAMTS15 ADAMTS19 ADAMTSL5 ADARB2 ADAT3 ADCY1 ADGRA2 ADGRF1 ADGRL3 ADRB1 ADSS1 AFF3 AGAP2 AGAP3 AGBL2 AGR2 AGRN AIF1L AIFM2 AIFM3 AJM1 AJUBA ALDH1A3 ALDH3B1 ALDH5A1 ALOX15 AMIGO2 AMOT AMTN AMZ1 ANG ANKRD2 ANKRD24 ANKRD35 ANO1 ANO2 ANO8 ANO9 ANXA2R APLN APOBR AQP3 ARHGAP24 ARHGAP4 ARHGDIB ARHGDIG ARHGEF28 ARHGEF38 ARHGEF40 ARL4D ARMC12 ARMCX4 ARRB1 ARSG ARSJ ART4 ASB13 ASIC1 ASPM ASPNAT ASTN2 ATG16L2 ATP6V0E2 ATP6V1B1 ATP6V1C2 ATP8A2 ATP8B2 AURKA AURKB AUTS2 AZU1 B3GNT4 BAIAP3 BCOR BEGAIN BIN2 BIRC5 BLNK BMP7 BMPER BNIPL BORA BUB1 C10orf95 C12orf60 C14orf132 C15orf62 C16orf86 C19orf73 C1QL4 C1QTNF6 C20orf144 C2orf81 C3orf70 C5AR2 C8orf82 C9orf40 CA11 CA12 CACNA1I CACNA2D2 CACNB1 CACNB3 CACNG4 CADPS2 CAPN1 CAPS CAPSL CARD9 CARF CARHSP1 CASTOR1 CATSPERG CBX8 CCDC102A CCDC106 CCDC18 CCDC28B CCDC74B CCDC78 CCDC85B CCDC85C CCL2 CCN5 CCNA2 CCND1 CCNF CCNI2 CCNO CCR7 CD164L2 CD34 CD36 CD6 CD82 CDC20 CDC25B CDC42EP4 CDC42EP5 CDC7 CDCA3 CDH7 CDH8 CDK1 CDK18 CDKN2C CDNF CEBPA CELF5 CELSR1 CENPA CENPF CENPI CENPM CFAP73 CFAP91 CFAP92 CGREF1 CHDH CHRM1 CHRNB4 CHST14 CHSY3 CISD3 CISH CIT CITED1 CITED2 CKB CLDN16 CLDN25 CLDN3 CLDND2 CLEC11A CLEC2D CLPSL2 CLYBL CMTM1 CNFN CNN2 CNTFR CNTN3 CNTNAP2 COL12A1 COL4A4 COL5A1 COX18 CPOX CRABP1 CRACDL CRAT CREB3L2 CREB3L4 CRISP3 CTDSPL CTNND2 CXXC5 CYB5A CYBRD1 CYFIP2 CYP1A1 CYP1B1 CYP2E1 CYP4F22 CYP4X1 CYRIA CYSRT1 DAG1 DAPK2 DCST2 DDB2 DEF6 DEFB126 DENND1C DEPDC1 DEPDC1B DHRS13 DHTKD1 DLGAP5 DLX3 DMAC1 DMBX1 DMPK DNAAF3 DNAH1 DNAJC22 DNASE1L1 DOCK8 DPM3 DPY19L2 DSCAM DTX4 DUSP19 DUSP9 DUT DYNC2I2 EDA EDN2 EFHD1 EFNA2 EFNA3 EFNA4 ELMO3 ELOVL2 ELOVL6 EME1 EMID1 EMP2 ENDOG ENO4 ENTPD2 ENTPD8 EPB41L1 EPHA4 EPHB2 EPHB6 EPHX2 EPN3 ERP27 ERVMER34-1 ESPL1 ESPN ESRP2 EXTL1 F8A1 FA2H FAABTP FAM110A FAM13C FAM171A2 FAM20C FAM228B FAM47E FAM53A FAM78B FAM81A FANCE FAT1 FAT2 FBLN7 FBP1 FBXO17 FBXO24 FBXO43 FERMT1 FEZF1 FGD3 FGD5 FGFBP1 FGFR2 FIBCD1 FLOT2 FLT4 FMN1 FN3K FOLR1 FOXA1 FOXF1 FOXO6 FRAT1 FRMD3 FRMD4A FSCN2 FTCDNL1 FUT9 FXYD3 FXYD6 FZD1 GABRD GABRG2 GAL3ST2 GALE GALK1 GAMT GATA3 GATA5 GATM GDF11 GGACT GGT1 GHR GIMAP2 GINS1 GJA1 GJA5 GLS2 GNB1L GNG7 GPD1 GPM6B GPR137C GPR153 GPR162 GPR19 GPSM2 GPSM3 GRAMD1C GRAMD2A GRHL2 GRIA2 GRID2IP GRTP1 GSC GSDMD GSTT2B GTSE1 H1-10 H2AC25 H2AC6 H2AC8 H2AJ H2BC26 H2BC5 HCFC1R1 HEATR4 HES1 HES4 HEY2 HILPDA HIVEP3 HLA-DMB HLA-DQA2 HLF HMCN1 HMGA2 HMGB3 HMMR HOGA1 HOXA7 HOXC10 HOXC11 HOXC13 HOXC5 HOXD12 HPN HPX HRCT1 HSD11B1L HSD11B2 HSD3B7 HTRA1 HYAL3 IAH1 ICAM3 ID1 IDH2 IFITM2 IFNAR2 IGFBP3 IGSF5 IGSF9 IKZF2 IL11RA IL17RB IL17RE IL1R1 INHBB INKA2 IQCC IQCE IRX5 ISYNA1 ITGAL ITGB2 ITGB4 ITGB7 ITM2A ITPKB JADE2 JAG2 JAK3 JAKMIP2 JAM2 JPH2 KANK2 KANK3 KBTBD3 KCNC1 KCNC3 KCNF1 KCNH1 KCNH3 KCNH7 KCNIP3 KCNJ2 KCNJ3 KCNJ8 KCNK5 KCNMA1 KCNMB1 KCNN2 KCNQ1 KCNS3 KCTD12 KCTD15 KDELR3 KIF26A KIFC1 KLF14 KLHL35 KLK10 KLK5 KLLN KLRF2 KLRG2 KNDC1 KNL1 KRCC1 KRT13 KRT4 KRT83 KRT86 L3MBTL3 LAGE3 LENG9 LGI2 LGR6 LHFPL6 LHPP LHX2 LIN28A LINGO3 LIPE LIPT2 LMNB1 LMO3 LOX LOXL1 LPAR1 LRFN1 LRFN4 LRG1 LRIG1 LRIG3 LRP4 LRRC24 LRRC3 LRRC56 LRRC73 LTBP2 LTBP3 LY6E LYNX1 LYPD5 LYPD6 LYRM9 MAB21L4 MAFA MAGEE1 MAGEH1 MANSC1 MAP3K12 MAPK11 MAPK15 MAPT MARCKSL1 MARVELD1 MAT1A MB MCEE MCRIP2 MDGA1 MECOM MEGF6 MESP1 METRN MFNG MGAT5B MGST2 MIF4GD MINAR1 MMEL1 MMP15 MMP16 MMP17 MMP28 MPIG6B MPPED2 MS4A7 MSH5 MSR1 MSRB3 MT2A MTCL2 MTSS1 MUC1 MUC20 MX2 MXD3 MXRA8 MYCBPAP MYLK MYLK4 MYRIP MZB1 NAALADL2 NAB2 NAT14 NCAPD2 NCAPH NCCRP1 NDC80 NDN NDRG2 NDST4 NEIL1 NEK2 NEU4 NFIB NFIX NHERF1 NINJ1 NKAIN1 NKD2 NKX3-2 NLGN1 NLGN2 NME4 NMU NOD2 NOX5 NPAS1 NPB NPR3 NPTXR NPW NR2F2 NR2F6 NRARP NRCAM NRM NRTN NSG1 NT5M NTHL1 NUDT6 NUDT7 NXNL2 NXPH4 OAS2 OBSL1 ODAD2 ODAD3 OIP5 OLFML2A OSBPL5 OSGEPL1 OXGR1 P2RX2 P2RX7 P3H4 PABPN1L PAFAH1B3 PAGR1 PALM PAMR1 PANK1 PAOX PAQR8 PATZ1 PBX3 PCDHA3 PCDHGB3 PCOLCE PCP2 PCYT2 PDE1B PDE4DIP PDE9A PDIA2 PDZD2 PDZD7 PECR PERM1 PGAM2 PGP PHACTR1 PHF19 PHF7 PHYHD1 PIANP PID1 PIDD1 PIF1 PIK3AP1 PIK3C2B PIMREG PIP PITPNM3 PITX1 PJVK PLA2G3 PLAAT4 PLAAT5 PLCB2 PLCE1 PLCXD1 PLEKHD1 PLEKHG5 PLEKHS1 PLIN5 PLPP7 PLPPR3 PLXDC2 PMP22 PNKD POC1A PODXL2 POF1B POU2AF3 PPFIA4 PPM1H PRICKLE4 PROM2 PRR11 PRR19 PRR7 PRSS27 PRSS36 PRX PSD4 PTGDS PTGER2 PTGER3 PTK6 PTP4A3 PTPRS PTPRU PYGO2 RAB20 RAB38 RAB3A RAB3D RAB6C RAC3 RAET1E RALGPS1 RARG RASGRP2 RASSF2 RASSF7 RERG RET RGS3 RHOBTB2 RILP RIMS3 RIMS4 RIN2 RIPOR1 RIPPLY3 RLN2 RMI2 RND2 RNF150 RNF224 ROBO2 ROGDI ROR2 RORB RRM2 RTL5 RTN2 RTN4R RUSC1 RXRA S100A4 SAC3D1 SACK1A SACK1D SALL2 SAMD10 SAMD13 SAPCD1 SATB1 SAYSD1 SBK1 SCD5 SCN8A SCNN1A SCNN1D SCUBE2 SCUBE3 SDHAF4 SELENBP1 SEMA3A SEMA3G SEMA6A SERPINF1 SERTAD4 SFXN2 SGO2 SH2B2 SH3BP1 SHANK2 SHANK3 SHISA2 SIGIRR SIX2 SIX3 SIX5 SKIDA1 SLAMF9 SLC16A3 SLC19A1 SLC1A2 SLC22A31 SLC25A10 SLC25A35 SLC26A7 SLC27A5 SLC29A4 SLC33A2 SLC34A3 SLC37A4 SLC39A2 SLC43A1 SLC44A3 SLC44A5 SLC46A1 SLC49A3 SLC5A5 SLC68A1 SLC6A12 SLC6A16 SLC9A2 SLC9A5 SLCO1B1 SLITRK4 SLURP1 SMAD7 SMARCD2 SMPD3 SMTNL2 SNAI3 SNED1 SORL1 SORT1 SOX12 SOX18 SOX2 SOX5 SPAG8 SPDYC SPINK13 SPIRE2 SPON2 SPTB SPTSSB SSH3 SSPN STARD8 STC1 STEAP3 STMN3 STOX1 STS STX1B SULF1 SULF2 SULT2B1 SUSD2 SUSD4 SVOPL SYCE2 SYNGR1 SYNPO SYT7 TARBP1 TBC1D2 TBX1 TBXAS1 TCEA3 TCF7 TDRD5 TEAD2 TEDC2 TEKT5 TENM2 TENM3 TET1 TEX15 TFAP2B TFAP2C TFF1 TFF3 TGFB1 TGFBR3 TGFBR3L THBS1 THRSP TIGD3 TIGD5 TIPE3 TJP3 TLCD1 TLCD3B TLE2 TMEM107 TMEM117 TMEM129 TMEM143 TMEM164 TMEM169 TMEM170B TMEM178B TMEM198 TMEM223 TMEM250 TMEM256 TMEM52 TMPRSS3 TMPRSS4 TMTC4 TNFRSF10C TNFRSF14 TNFRSF1B TNFSF10 TNNT1 TNS1 TONSL TP53I11 TP53I3 TP63 TP73 TPRG1 TPRN TRABD2A TRAM2 TRERF1 TREX2 TRH TRIM46 TRIM6 TRIM65 TRIM9 TRPC6 TRPV4 TSEN34 TSPEAR TSPOAP1 TSSK3 TST TTC39A TTC6 TTLL1 TTLL9 TTYH2 TUB TYSND1 UBE2C UBTF UFSP1 UGT3A2 UNC5CL UNC93B1 UPK2 USH1C USH1G VCF2 VEGFB VEPH1 VGF VIM VIPR1 VWA5B2 WNT8B WTIP XKR7 XKR9 XKRX YBEY YBX2 YPEL1 YPEL3 ZBED8 ZBTB47 ZBTB7C ZFP36L2 ZFPM1 ZMIZ1 ZMYM3 ZMYND10 ZNF318 ZNF362 ZNF385B ZNF385C ZNF428 ZNF444 ZNF552 ZNF608 ZNF618 ZNF704 ZNF730 ZNF837 ZNF860 ZSCAN1 ZSWIM5
Column: NIHMS1527246-supplement-1527246_SD_2.xlsx-cluster_1-Cluster_1-Genes
Caption: strong signature of mitochondria-related gene expression specific to the Lo19S state (Supplementary Fig.1c,d and **Supplementary Dataset 2**)

Genes (1469): AARSD1 AASS ABCA1 ABCB1 ABCC1 ABCG2 ABHD16A ABI1 ABL2 ABLIM3 ABRAXAS2 ABTB1 ABTB2 ACAD11 ACADVL ACAP2 ACO2 ACOT13 ACOT9 ACTR6 ACTRT3 ADAM9 ADAP1 ADCY7 ADGRE1 ADHFE1 ADM ADM2 ADPGK ADRM1 AEN AFDN AFF1 AFF4 AGAP6 AHR AHSA1 AKAP13 AKAP8L AKIRIN1 AKIRIN2 AKNA ALAS1 ALKBH8 ALS2 ALS2CL AMMECR1L ANKDD1A ANKEF1 ANKH ANKHD1-EIF4EBP3 ANKMY2 ANKRD11 ANKRD18A ANKRD23 ANKRD30BL ANKRD37 ANKRD40 ANKRD42 ANXA2 ANXA7 AOC2 AP3B2 AP4B1 AP4S1 APBA3 APOBEC3B APOOL ARC ARFGEF3 ARHGAP12 ARHGAP26 ARHGAP29 ARHGAP32 ARHGEF2 ARHGEF5 ARID3B ARID5A ARK2N ARL5B ARL8A ARMCX5 ARNT2 ARRDC3 ASAH2 ASB3 ASB6 ASB7 ASPH ATF4 ATF6 ATG13 ATG14 ATG16L1 ATG2B ATMIN ATOSA ATOSB ATP10D ATP2B4 ATP2C1 ATP6V0A1 ATP6V0E1 ATP6V1A ATP9A ATPAF2 ATXN1L AXIN2 AZI2 AZIN1 B3GALNT2 B3GALT5 B4GALT3 BAAT BABAM1 BACH2 BAG2 BBS12 BBS5 BCAP31 BCL2L13 BCL2L15 BEND6 BEND7 BEST3 BEX2 BEX5 BGN BHLHE41 BICD1 BIRC2 BLMH BLTP3B BLZF1 BNIP3 BRAP BRD2 BRD4 BRPF1 BRSK1 BRWD1 BSDC1 BTAF1 BTN2A1 BUD23 BYSL BZW1 C12orf43 C16orf46 C17orf67 C1GALT1 C1orf52 C1orf54 C2CD4A C3orf38 C6orf62 CACYBP CALCOCO2 CAMK2G CAMLG CAMSAP1 CANX CAPN11 CAPN14 CASP7 CASP8 CAST CBL CBLB CBLL1 CBS CC2D1B CCDC110 CCDC17 CCDC174 CCDC28A CCDC32 CCDC47 CCDC50 CCDC59 CCDC69 CCDC73 CCDC80 CCDC81 CCDC82 CCDC88A CCDC91 CCN1 CCNB1IP1 CCNB3 CCNC CCNE1 CCNK CCNYL1 CCPG1 CCSER2 CD14 CD163L1 CD244 CD40 CD58 CDC25A CDC37 CDC37L1 CDCP1 CDH26 CDK7 CDKL5 CDKN2AIP CDON CDR2 CDRT4 CEACAM1 CEACAM19 CEBPD CEBPG CENATAC CENPQ CENPT CEP170 CEP170B CFAP36 CFAP47 CFAP53 CFAP69 CFL2 CFP CGRRF1 CHIC2 CHMP1B CHMP2B CHMP4C CHMP5 CHORDC1 CHPF2 CHST15 CHUK CIAO2B CLASP1 CLASRP CLCC1 CLCN3 CLIC1 CLK1 CLK3 CLPB CLTB CNEP1R1 CNIH1 CNOT4 CNST COL11A2 COL1A1 COL6A2 COL6A3 COPS2 COQ10B COTL1 COX10 COX19 COXFA4L2 CPA4 CPEB1 CPEB2 CPEB4 CPNE2 CRELD1 CRELD2 CRIPT CRTC2 CRY2 CSDE1 CSGALNACT2 CSNK2A2 CSRNP2 CSTA CT45A5 CTH CTNNAL1 CTR9 CTSL CTTNBP2NL CWC25 CYB5R4 CYBA CYLD CYTH1 CYTH3 DAGLB DAP3 DAXX DCLRE1C DCP1A DCTN2 DCTN4 DDA1 DDRGK1 DDX21 DDX27 DDX47 DDX5 DENND4A DENND5A DERL3 DFFA DGKB DGKD DGKE DHDDS DHRS2 DHRS7 DHX38 DIAPH1 DLX2 DNAH10 DNAH12 DNAJA1 DNAJB6 DNAJC18 DNAJC2 DNAJC3 DNAJC6 DNM1L DNMBP DOCK5 DOCK6 DPH3 DPYSL3 DRC1 DRC4 DSC1 DSC2 DSE DUSP12 DUSP14 DUSP6 DYNC1H1 DYNC1I1 DYNLT3 DYRK3 E2F3 E2F6 EAF1 EAF2 EAPP ECPAS EDA2R EDN1 EFCAB13 EFCAB7 EFNB2 EGR1 EIF1 EIF1AD EIF1B EIF3J EIF4A1 EIF4E3 EIF4G2 EIF5A2 ELF3 ELK3 ELL ELOVL5 ELOVL7 EMC3 EMP1 EMP3 ENC1 EPB41 EPB41L3 EPB41L5 EPC2 ERICH2 ERO1A ERO1B ERP44 ETF1 ETNK2 ETS1 ETV3 EVI5 EVI5L EVPLL EWSR1 EXOC8 EXPH5 F11R FAAH2 FADS3 FAM107B FAM110B FAM174A FAM180B FAM229A FAM43A FAM47E-STBD1 FAM53C FAM91A1 FANK1 FASTKD5 FBN2 FBXO28 FBXO33 FBXO42 FCHSD1 FECH FEZ1 FGB FGD2 FGF13 FGFR1OP2 FHIP2A FLCN FLNA FLNC FLRT3 FMNL2 FMO5 FNDC3B FNDC4 FNTA FOSL2 FOXC1 FOXN2 FOXO1 FOXP2 FRMPD1 FRY FRZB FSD1L FTH1 FXR1 FXR2 FYN FYRD1 GABPB1 GADD45B GADD45G GAL GALR2 GAN GAREM1 GARIN4 GBE1 GBP6 GCH1 GCLC GCNA GCNT1 GCNT2 GDAP1 GFPT1 GHITM GID4 GLO1 GLRX GLRX2 GLRX3 GLS GMEB2 GNA13 GNPDA2 GNRH1 GOLGA7 GOLT1B GPATCH2L GPATCH3 GPATCH8 GPBP1 GPN1 GPR135 GPR146 GPR75-ASB3 GPRASP1 GPRC5B GRAMD1B GRIPAP1 GRK3 GSR GTF2H2 GTF3C4 GULP1 HACL1 HAND1 HAPSTR1 HARS1 HAUS8 HCCS HDIP1 HDX HELZ2 HERC3 HGS HHIPL2 HIC2 HIF3A HK2 HLA-A HLA-C HLA-DQB1 HLA-G HMBOX1 HMGCS1 HMGN4 HMGN5 HOMER2 HRK HSD17B12 HSF2 HSP90B1 HSPA12A HSPA14 HSPA2 HSPA4L HSPA9 HSPE1 HTATIP2 HUS1B HYCC2 IARS1 IBTK ICA1 ICA1L IDE IDH1 IDI2 IDS IER3 IER5 IFI16 IFI35 IFNGR1 IGF2BP2 IGF2R IGFN1 IGHMBP2 IGSF1 IGSF9B IKZF3 IL1RAP IL1RN IL20RB IL32 IMPA1 ING3 INHBE INO80 INO80B INTS10 INTU INVS IQCB1 IQCF1 IRF1 IRF6 IRGQ ISCA1 ISCU ITGA6 ITGAV ITPKC JMJD6 JMY JOSD1 JOSD2 JSRP1 KATNB1 KCNAB2 KCND1 KCNE4 KCTD10 KCTD20 KCTD5 KDM3A KDM4A KDM6A KDSR KIAA1191 KIAA1217 KIF21A KIF21B KIF3C KLC1 KLHL11 KLHL15 KLHL18 KLHL20 KLHL24 KLHL28 KLHL41 KLHL8 KMO KPNA4 KRABD4 KRT75 KRT81 KRTCAP3 KSR1 L3HYPDH LACC1 LAMB3 LARP4 LAT LCA5 LGALS3 LGMN LIMK1 LIN37 LIN52 LIN54 LIN7C LMO2 LMTK2 LNPK LONP1 LONRF1 LOXL3 LPAR6 LPIN1 LRIF1 LRP10 LRP12 LRP2BP LRRC37B LRRC57 LRRC8A LRTM2 LSM10 LUM LYN LYSMD3 LZTFL1 MACF1 MACIR MACO1 MAGOH MAN1A2 MAN2A1 MAN2B1 MANF MAP1LC3B2 MAP2K3 MAP3K10 MAP4K5 MAP7 MAP7D1 MAPK7 MAPK8 MAPRE1 MAST1 MATN3 MAX MBD4 MBIP MBNL2 MBOAT1 MCL1 MCPH1 ME2 MED10 MED13 MED15 MED23 MED26 MED30 MED31 MEF2D MET METTL22 MFSD1 MGST1 MIA2 MICA MICAL2 MICALL2 MICB MINDY3 MINDY4 MISO1 MKRN2 MOCOS MOK MORC3 MOSPD1 MOSPD2 MPHOSPH10 MPHOSPH8 MPP3 MPZL3 MRO MROH1 MRPL18 MRPS24 MSANTD4 MSRB1 MSX1 MTF1 MTF2 MTHFD1L MTMR3 MTMR6 MTO1 MTPAP MTRF1L MUC12 MX1 MYC MYCL MYL12A MYLIP MYO1B MYO1E MYO1G MYO5B NAA25 NAA50 NAA60 NAMPT NAPB NAV2 NBPF14 NCR3LG1 NDEL1 NDUFAF4 NEDD4L NEK1 NFAT5 NFE2L1 NFE2L2 NFKB2 NFKBIB NGLY1 NHS NIPAL1 NIPAL3 NIT2 NKRF NKX3-1 NME1-NME2 NOL8 NOP58 NOPCHAP1 NOS3 NOTCH1 NPIPB4 NPIPB5 NPPC NPR2 NR1I3 NRBF2 NRBP1 NSFL1C NT5C3A NT5DC4 NTN4 NTRK2 NUCB1 NUCB2 NUDC NUP153 NUP58 NXF1 NXPE3 NXT2 OAS1 OASL OCIAD2 OCLN ODC1 ODR4 OFD1 OGA OGFOD1 OLAH OLFM2 OPN3 OPTN OR10D3 OR52E6 ORC1 ORC3 ORC6 OSBPL10 OSBPL2 OSER1 OSMR OTUD7B OVOL3 P4HA1 PABPC1L PALLD PALM2AKAP2 PAPOLG PARP14 PARP4 PARP8 PASD1 PAWR PCDHA13 PCDHAC1 PCDHB3 PCDHB6 PCF11 PCGF1 PCNX2 PCYT1A PDE2A PDE8A PDIA3 PDIA6 PDRG1 PDZD8 PEA15 PEAR1 PELI1 PEX3 PFDN2 PFDN4 PFN2 PGPEP1 PHKB PHKG2 PHLDA2 PI4K2A PIM1 PIP5K1A PIR PISD PITHD1 PLA2G12A PLA2G4A PLA2G4D PLA2R1 PLAA PLAGL2 PLAT PLAUR PLBD2 PLCXD2 PLEKHA3 PLEKHB2 PLEKHM2 PLEKHN1 PLEKHO2 PLK3 PLOD1 PLOD3 PLPBP PLPP2 PLPP5 PLXNA2 PNN PNPLA8 PNRC1 POC5 POFUT2 POLB POLR2C POLR3C POLR3E POLR3F POMP POP1 POU6F1 PPIF PPM1D PPP1R10 PPP2CA PPP2CB PPP2R2A PPP2R5B PPP3CC PPRC1 PPTC7 PRDM2 PRG4 PRPF18 PRPS1 PRRG4 PRSS23 PRTG PSAP PSAT1 PSMA1 PSMA2 PSMA3 PSMA4 PSMA5 PSMA6 PSMA7 PSMB2 PSMB3 PSMB4 PSMB6 PSMB7 PSMC2 PSMC3 PSMC3IP PSMC4 PSMC5 PSMD1 PSMD11 PSMD12 PSMD13 PSMD2 PSMD3 PSMD4 PSMD6 PSMD8 PSME4 PSORS1C1 PTAFR PTP4A1 PTPDC1 PTPRE PTPRK PTPRM PTS PUS3 PVR PXDC1 PYGL PYGM PYROXD1 QTRT2 RAB11FIP1 RAB11FIP2 RAB21 RAB22A RAB24 RAB2B RAB43 RAB5A RAB5IF RAB9B RABGEF1 RABGGTB RAET1G RAI2 RALGAPA1 RANGAP1 RAPGEF2 RARS2 RASA2 RASAL1 RASGRP1 RASSF6 RBKS RBM19 RBM27 RBM34 RBM7 RBSN RC3H1 RCAN1 RDH11 REEP1 RELL2 RESF1 RFFL RFK RFTN1 RGS11 RHBDD2 RHBDD3 RICTOR RIMKLA RIN3 RIPK3 RIPOR2 RLF RLIM RMC1 RMP64 RNF10 RNF11 RNF111 RNF122 RNF138 RNF149 RNF180 RNF181 RNF25 RNF38 RNF44 RNFT1 ROBO3 ROM1 RPA4 RPAP3 RPGR RPP21 RPS10 RPS27 RPS6KA2 RPS6KA6 RPS6KB1 RPS6KC1 RRAGC RRP12 RSAD2 RSRC2 RTN4 RTN4RL2 RTP1 RUBCN RUFY2 RUSC2 SACK1B SACS SAMD8 SAMTOR SAP30BP SARAF SAV1 SBDS SCAF4 SCG2 SDC4 SDE2 SDF2L1 SDS SEC14L1 SEC24D SEL1L SELENOS SEMA3E SEMA7A SENP5 SEPHS2 SERINC1 SERINC3 SERINC5 SERPINH1 SESTD1 SETD7 SETX SFN SGSH SGTB SH2B3 SH2D3A SH3BP4 SH3D19 SH3GL3 SH3KBP1 SH3RF2 SHC1 SHISA4 SHLD3 SIAH1 SIK1 SIK3 SIM2 SIN3B SIPA1L2 SIRPB2 SIRT1 SIRT6 SLC10A5 SLC10A7 SLC12A6 SLC12A7 SLC17A8 SLC18B1 SLC1A3 SLC1A5 SLC20A1 SLC22A1 SLC23A2 SLC25A26 SLC25A34 SLC25A51 SLC26A1 SLC26A11 SLC28A3 SLC2A1 SLC30A7 SLC35F6 SLC36A4 SLC37A3 SLC38A7 SLC39A14 SLC3A2 SLC41A2 SLC45A1 SLC45A4 SLC67A2 SLC7A1 SLC9A1 SLC9D1 SLCO4A1 SLK SLMAP SLU7 SMG8 SMIM13 SMIM29 SMN2 SMO SMURF1 SMURF2 SNAPC1 SNIP1 SNRK SNRNP27 SNRPN SNX10 SNX11 SNX24 SNX29 SNX3 SNX9 SOCS1 SOCS3 SOCS4 SOCS6 SOX15 SOX9 SP100 SP6 SPAG1 SPAG9 SPATA2 SPATA24 SPATS2 SPATS2L SPINDOC SPIRE1 SPNS1 SPOCK1 SPRR2D SPRYD7 SPSB1 SPTAN1 SPTY2D1 SREK1IP1 SRPRB ST13 STAM STARD7 STAT4 STEAP1 STIP1 STRN3 STX11 STX12 STX16 STX19 STX1A STX3 SUCO SUPT5H SUPT6H SUPT7L SUPV3L1 SUSD5 SYCP2L SYF2 SYNE3 SYNJ1 SYNPO2 SYVN1 TACC2 TAF1A TAF1D TAF4B TAF7 TALDO1 TARS1 TATDN1 TAX1BP1 TBC1D15 TBC1D19 TBC1D22B TBC1D23 TBCA TBK1 TBPL1 TBX3 TCEA1 TCP1 TCP11L2 TDP2 TDRP TEC TENT5A TEPSIN TERF2IP TEX14 TEX19 TFDP2 TFE3 TFG TFR2 TGDS TGFA TGFBI THAP10 THAP5 THUMPD1 TIAM1 TICAM1 TIMP1 TIMP3 TIRAP TJAP1 TJP1 TLK2 TM2D2 TM2D3 TMC7 TMEM126A TMEM158 TMEM161A TMEM167B TMEM170A TMEM205 TMEM208 TMEM259 TMEM37 TMEM41B TMEM59 TMEM87A TMEM88 TMF1 TMPPE TMPRSS13 TMX3 TNFAIP1 TNFAIP2 TNFAIP8 TNFRSF19 TNFRSF21 TNIP1 TNKS TNKS2 TNPO1 TOM1 TOM1L2 TOX4 TP53AIP1 TP53BP2 TPD52L2 TPMT TPT1 TRAFD1 TRANK1 TRAPPC14 TRAPPC6B TREML4 TRIM2 TRIM23 TRIM27 TRIM36 TRIM39 TRIM5 TRIM58 TRIO TRMT1 TRMT44 TRPM8 TSPAN5 TSPYL2 TTBK2 TTC1 TTC22 TTN TUBA1C TUBE1 TULP3 TUT7 TVP23B TVP23C TXNL1 TXNL4B TYW3 UAP1 UBAP1 UBE2D1 UBE2D3 UBE2H UBE2O UBE2V1 UBE4B UBQLN1 UBR1 UBR2 UBR3 UBR4 UBXN4 UCHL3 UFM1 UGDH ULK1 ULK4 UPF3B USP12 USP14 USP15 USP2 USP36 USP38 USP42 USP47 USPL1 UTP25 VAMP7 VCP VCPIP1 VCPKMT VDAC2 VEZT VIPAS39 VMP1 VPS37B VPS4B VPS50 VWA8 WAPL WARS1 WASF2 WBP2 WBP4 WDR45 WDR47 WDR48 WHAMM WIPI1 WSB1 WWP1 XPOT YARS1 YBX3 YIPF4 YPEL2 YRDC YTHDF3 ZBTB10 ZBTB34 ZBTB46 ZBTB49 ZBTB7B ZC3H12C ZC3H3 ZCCHC17 ZCCHC4 ZCCHC8 ZDHHC18 ZDHHC9 ZFAND1 ZFAND3 ZFP36 ZFP37 ZFR ZFYVE27 ZKSCAN3 ZKSCAN8 ZMYM5 ZMYND15 ZNF10 ZNF100 ZNF12 ZNF121 ZNF134 ZNF136 ZNF14 ZNF140 ZNF155 ZNF157 ZNF160 ZNF175 ZNF189 ZNF195 ZNF202 ZNF212 ZNF215 ZNF223 ZNF225 ZNF227 ZNF229 ZNF230 ZNF233 ZNF234 ZNF235 ZNF250 ZNF256 ZNF267 ZNF277 ZNF280C ZNF284 ZNF286A ZNF292 ZNF300 ZNF304 ZNF317 ZNF35 ZNF350 ZNF367 ZNF383 ZNF394 ZNF408 ZNF410 ZNF416 ZNF419 ZNF420 ZNF426 ZNF430 ZNF431 ZNF432 ZNF441 ZNF442 ZNF449 ZNF460 ZNF468 ZNF483 ZNF484 ZNF490 ZNF503 ZNF506 ZNF516 ZNF529 ZNF543 ZNF551 ZNF556 ZNF560 ZNF562 ZNF567 ZNF57 ZNF570 ZNF571 ZNF579 ZNF596 ZNF597 ZNF600 ZNF649 ZNF654 ZNF655 ZNF669 ZNF674 ZNF695 ZNF701 ZNF711 ZNF721 ZNF746 ZNF749 ZNF765 ZNF77 ZNF770 ZNF778 ZNF791 ZNF805 ZNF808 ZNF823 ZNF829 ZNF830 ZNF841 ZNF844 ZNF845 ZNF92 ZP4 ZPR1 ZRSR2 ZSCAN20 ZSCAN31 ZUP1 ZXDA ZYX
Column: NIHMS1527246-supplement-1527246_SD_2.xlsx-cluster_2-Cluster_2-Genes
Caption: strong signature of mitochondria-related gene expression specific to the Lo19S state (Supplementary Fig.1c,d and **Supplementary Dataset 2**)

Genes (451): A2ML1 AAK1 ABCB6 ABCC2 ABHD17B ABHD3 ABHD4 ACE2 ACHE ADAM17 ADAMTS16 ADCY10 AFP AGTPBP1 AIM2 AKR1C2 AKR1C3 ALKBH6 ALOXE3 AMBP AMPD3 ANK2 ANKLE1 ANKRD1 ANKRD39 AOX1 AP5Z1 APOL1 APOL2 ARAP3 AREG ARHGAP22 ARHGAP31 ARHGAP42 ARMCX1 ASNS ATG4A ATG9B ATL1 ATXN1 B4GALNT1 BACH1 BBC3 BCL10 BCL2A1 BEND2 BEX4 BIN1 BLOC1S2 BLVRB BMP6 BRF2 C3orf52 C9orf72 CA13 CAPN8 CAPS2 CARD6 CBR3 CCDC126 CCDC186 CCL5 CD44 CDKN1A CDSN CEBPB CEP126 CERS3 CFAP58 CHAC1 CHST1 CLCF1 CLDN4 CLDND1 CLIP1 CLTRN CLU CMKLR2 CNKSR3 COL16A1 COL4A1 CORO6 CPEB3 CREB5 CREBRF CREM CSRNP1 CXCL1 CXCL2 CXCL3 CYB5R1 CYP19A1 DCUN1D3 DDIT4 DDR2 DEDD2 DENND2C DNAH17 DNAJB11 DNAJB2 DNAJB9 DND1 DNTT DNTTIP2 DSEL DUSP10 ECM1 EGF EIF5 ELL2 ELMO1 EPDR1 EPHA2 ERN1 ERRFI1 ETS2 ETV4 F2RL1 F3 FAM219A FAM241B FBXL7 FBXO30 FCRLA FEM1C FER1L6 FERMT3 FIBIN FILIP1 FILIP1L FLYWCH1 FRMD4B FSIP2 FUT3 GAB2 GABARAPL1 GBP2 GCLM GCNT4 GDAP2 GEM GIPR GK GLA GLIPR1 GNGT2 GPCPD1 GPR3 GPR75 GPRC5A GPX2 GPX3 GRK7 GSDMC GTPBP2 HAPLN3 HAVCR2 HBP1 HDAC9 HECW2 HERPUD1 HHEX HRG HSPA13 HSPA1L HSPD1 ICAM1 IFI44 IFIT2 IFIT3 IFIT5 IFRD1 IGF2BP3 IKZF5 IL12A IL15 IL15RA IL18 IL23A IL6 INHBA IRAG1 IRAK2 IRS2 ISG20 ITGA2 ITPRIP IVL JAG1 JAKMIP3 JMJD1C JUN KCMF1 KCND2 KCTD9 KDM6B KIAA0319 KIF1B KLF2 KLF4 KLF5 KLF6 KLHDC7B KLHL21 KLHL3 KRT16 KRT34 KRT6B KRT6C LAMA2 LAMP3 LARP6 LAT2 LDLR LGALS8 LHFPL2 LIF LIPG LIPH LRRFIP2 LSMEM1 LYPD3 MAFK MAGEA10 MAP1A MAP1LC3B MAP2 MAP3K7CL MAP3K8 MAPK6 MAPRE2 MAPRE3 MARK1 MAST4 MATN2 MFGE8 MID2 MITF MMP19 MORN3 MOV10L1 MPZ MSANTD3 MUC19 MUC4 MYH14 MYO10 MYO7A NABP1 NCF2 NCOA7 NDRG1 NDRG4 NFE2 NFIL3 NFKBIZ NHLH1 NID1 NLRP10 NLRP4 NOCT NPC1 NPHS1 NPLOC4 NQO2 NR4A2 NRG4 NRIP3 NWD2 NYAP1 OGT OR52N5 OSGIN1 OTOF P4HA2 PANX2 PCSK1N PELO PHF1 PHKG1 PHLDA1 PHOSPHO1 PHTF1 PIGA PITRM1 PIWIL2 PLA2G4C PLAC1 PLEKHG1 PLEKHM3 PLEKHO1 PLPP3 PLXDC1 PMAIP1 PNLDC1 POPDC3 POU2F2 PRDM4 PRNP PROCR PRXL2C PSMC1 PSMC6 PSMD14 PTGS2 PTPRR QPCT RAB39A RAP2B RASGEF1B RASGRP3 RB1CC1 RBM48 RDH12 RELB RELT RGS2 RGS20 RHCG RHEBL1 RHOQ RIOK3 RIT1 RNASEL RND1 RND3 RNF182 RNF6 ROBO4 RTCA RUBCNL RYR1 RYR3 S100P SACK1G SAMD4B SAMD9L SBSN SCN4A SCPEP1 SDCBP SEL1L3 SELENOK SERPINA3 SESN2 SFXN5 SGK1 SH3BGRL2 SLC17A7 SLC22A15 SLC23A3 SLC25A25 SLC38A6 SLC4A4 SLC8B1 SLC9A9 SLCO5A1 SLFN5 SLPI SNX16 SOD1 SORBS1 SPMIP6 SPP1 SPRR1A SPRR3 SPRY4 SPTA1 SRGAP1 SRGN SRRM4 SRXN1 STK17A STK38L STK40 STYK1 SULT1A2 SYT11 SYTL2 TAF13 TANGO2 TDO2 TGFBR2 TGIF1 THBD THEMIS2 TINAGL1 TLR2 TMEM154 TMEM217 TMEM40 TMEM71 TMEM74B TNF TNFAIP3 TNFRSF10A TNFRSF10B TNFRSF11B TNFRSF12A TNFRSF9 TNFSF9 TPSG1 TREM1 TRIB3 TRIM54 TRPV3 TSC22D2 TSLP TTLL7 TUBA4A TUBB2A TUBB4A TXNRD1 UBALD2 UBASH3B UBB UBE2B UCHL1 UFD1 ULBP2 ULBP3 UNC5B UNKL USP53 VANGL2 VEGFA VPS37A VWA5A VWA7 WASF3 WFDC1 WNT3 YOD1 YPEL4 YPEL5 YWHAG ZBTB21 ZBTB43 ZC3H12A ZDBF2 ZFAND5 ZNF165 ZNF222 ZNF280A ZNF461 ZNF547 ZNF697 ZPLD1 ZSWIM4 ZSWIM6 ZXDB
Column: NIHMS1527246-supplement-1527246_SD_2.xlsx-cluster_3-Cluster_3-Genes
Caption: strong signature of mitochondria-related gene expression specific to the Lo19S state (Supplementary Fig.1c,d and **Supplementary Dataset 2**)

Paper: PMC8183600 (part 1 of 2)
